Source: Rummagene, which extracts columns of genes from supplementary tables. Genes are given as human symbols even where the study used another organism, and not in the table's order.

Genes (709): AATF ABCF1 ACAP2 ACIN1 ADNP AFDN AHCTF1 AHNAK AKAP11 AKAP13 AKAP8 AKAP8L ALKBH5 AMFR ANAPC2 ANKHD1 ANKRD17 ANKZF1 ANLN APBB2 APC API5 AREL1 ARFGAP1 ARFGEF2 ARFGEF3 ARFIP1 ARGLU1 ARHGAP11A ARHGAP12 ARHGAP29 ARHGAP5 ARHGEF12 ARHGEF28 ARID4B ARK2N ARL6IP4 ARMCX3 ARNT ARRB1 ATAD1 ATG2B ATP6V0A2 ATRX ATXN2L AVEN AXIN1 BABAM1 BAG3 BAG6 BAP1 BATF3 BAZ1B BCAR3 BCLAF1 BCR BIN1 BIVM-ERCC5 BNIP3 BOD1L1 BRD3 BRIP1 BRPF1 BUB1B BUD13 BZW2 C17orf75 C1orf35 C2CD2L C9orf78 CAAP1 CALD1 CANX CAP2 CARHSP1 CASC3 CASK CAST CBX1 CBX3 CBX4 CBX8 CC2D1A CCDC43 CCDC6 CCDC8 CCDC86 CCL28 CCNL1 CD276 CD2AP CD2BP2 CDC42BPB CDC42EP4 CDK11A CDK13 CDS2 CENPA CENPF CEP170 CEP43 CEP55 CHAF1B CHAMP1 CHD1 CHD4 CHRAC1 CLASP1 CLASP2 CLCC1 CLIC6 CLIP1 CLK3 CLN6 CLNS1A CLUH CNOT12 CNOT2 CNOT3 CRKL CRNKL1 CSNK2B CSTF3 CTR9 CTTN CTTNBP2NL CWC22 CWC25 CXorf38 DBN1 DBR1 DCAF6 DCAF8 DCBLD2 DDX10 DDX18 DDX21 DDX23 DDX24 DDX42 DDX51 DHX16 DIAPH1 DIS3L2 DKC1 DLGAP4 DNAJB1 DNAJB14 DNAJC21 DNM3 DNMT3A DNMT3B DNTTIP2 DPYSL2 DSP DTD1 DVL3 DYNC1I2 DYNC1LI1 DYNC1LI2 E2F8 EAF1 EAPP EBAG9 EEF1D EEF2 EEF2K EHBP1 EHD2 EI24 EIF3D EIF4A3 EIF4B EIF4G1 EIF4G3 EIF5 EIF5B ELF4 ELL EMD EML3 EML4 ENPP1 EP300 EPB41L2 EPHA2 ERF ESF1 ESYT2 F2RL1 FANCD2 FANCE FARP1 FBXO28 FBXW11 FEZ2 FHAD1 FIP1L1 FLCN FLII FNBP1 FNBP4 FOXK1 FRMD6 FTSJ3 FUS FXR1 FXR2 FYN G3BP1 GABPA GAK GATAD2A GBF1 GCFC2 GIGYF1 GIGYF2 GIT2 GOLGA4 GOLIM4 GPATCH1 GPATCH8 GPRC5A GRN GSE1 GTF2F1 GTF2I GTF3C4 GTPBP1 GTSE1 H2AX HDGF HDGFL2 HDLBP HEATR6 HECTD1 HERC2 HEXIM1 HIRIP3 HLA-A HMGA1 HMGA2 HNRNPC HNRNPD HNRNPU HSF1 HSP90AB1 HSPA8 HUWE1 IFT46 IGF2BP3 IGF2R ILF3 INF2 INTS12 IPO5 IRF2BP1 IRS1 IRS2 IRX4 ITGA3 ITPRID2 IWS1 JPH1 JRKL KAT7 KDM1A KDM2B KIAA1671 KIF13A KIF15 KIF23 KMT2A KRR1 KRT18 LARP1 LARP1B LARP4B LARP7 LBR LEMD3 LEO1 LIG1 LIMA1 LIMCH1 LIN37 LIN54 LMNA LMNB1 LMNB2 LMO7 LPIN2 LRRC47 LRRFIP1 LRWD1 LSM14A LSM14B LSR LUC7L LUZP1 LYAR LYST MACF1 MAGI3 MAP1B MAP1S MAP2K4 MAP3K4 MAP4 MAP4K4 MAP7D1 MAP7D3 MARCKS MATR3 MB21D2 MBP MCM2 MCM3 MCM4 MDC1 MDN1 MED19 MEPCE METAP2 METTL14 MFAP1 MFSD6 MICAL2 MICAL3 MIDEAS MIER1 MIER3 MLLT1 MNX1 MORC2 MPHOSPH10 MPHOSPH6 MPHOSPH8 MPRIP MRPL1 MTCL1 MYBBP1A MYC MYCBP2 MYO18A MYO9B NAA10 NAA38 NACA NBAS NCAPG NCOA5 NCOR1 NCOR2 NEMF NES NEXN NFIC NFX1 NIBAN2 NIPBL NKTR NOL8 NOLC1 NOM1 NOP2 NOP58 NPM1 NRDC NSD3 NSMCE3 NUCKS1 NUFIP2 NUMA1 NUP214 NUP35 NUP93 OCIAD2 OSTF1 OSTM1 OTUD5 OTUD7B OXR1 PACS1 PACSIN3 PAK2 PAK4 PALM2AKAP2 PAM PAPOLA PAPOLG PARD3 PARD3B PARD6A PARG PAXBP1 PCF11 PCM1 PCYT1A PDAP1 PDCD4 PDE12 PDHA1 PDLIM5 PDS5B PFKFB2 PGM1 PGRMC1 PHC3 PHF14 PHF2 PHF3 PHF6 PHIP PKM PLCL2 PLEC PLEKHG3 PML PNISR PNKP PNPLA6 POLR1A POLR1F POLR3C PPAN PPFIBP1 PPIG PPIL4 PPIP5K2 PPME1 PPP1R12A PPP1R2 PPP1R3D PPP1R7 PPP6R3 PRAP1 PRDM4 PRKAA1 PRKAR1A PRKAR2A PRKD3 PRKDC PRMT3 PRP4K PRPF3 PRPF38B PRRC2A PRRC2B PRRC2C PSIP1 PSMA3 PTGES3 PTPN12 PTPN2 PTPN21 PUM2 PURB PXN R3HDM1 RAB11FIP5 RABGAP1 RABGEF1 RABL6 RAD23B RAF1 RALBP1 RALGAPA1 RANBP2 RANBP9 RAPH1 RASAL2 RBBP6 RBM10 RBM12 RBM12B RBM14 RBM15 RBM15B RBM25 RBM33 RBM34 RBM39 RBMX RBMX2 RBMXL1 RCOR1 RCOR3 RECQL5 RELL1 REPS1 RERE RETREG2 RETREG3 RFFL RFTN1 RHBDF2 RIC8A RIF1 RIN1 RIOK1 RNF113A RNF14 RNF169 RNPS1 ROCK2 RPL23A RPLP0 RPLP1 RPLP2 RPP30 RPRD1B RPRD2 RPS28 RPS6 RRAGC RRAS2 RRBP1 RSF1 RSL1D1 RSRC2 SACK1D SAFB SAMHD1 SAP130 SATB2 SCAF1 SCAF11 SCARF2 SCRIB SERBP1 SF1 SF3B1 SF3B2 SGTA SH3BP5 SIK3 SLAIN2 SLBP SLC20A1 SLC38A1 SLC39A7 SLC4A7 SLC9A7 SLC9B2 SLTM SMARCA1 SMARCA5 SMARCAD1 SMARCC2 SMC3 SMC4 SMIM13 SNIP1 SNRK SNRNP200 SNRNP48 SNRNP70 SNX17 SON SP100 SPAG1 SPAG9 SPEN SPINDOC SPIRE1 SPTBN1 SQSTM1 SRCAP SRFBP1 SRPK1 SRRM1 SRRM2 SRSF1 SRSF11 SRSF3 SRSF4 SRSF6 SRSF7 SRSF8 SRSF9 SSB SSR1 STARD13 STIM1 STRN STT3B STX1A STX4 STXBP5 SUMO1 SUPT16H SUSD5 SUV39H2 SYAP1 SYDE1 SYMPK TACC2 TADA3 TAF15 TANC2 TBC1D10B TBC1D2B TBC1D4 TCEA1 TCEA3 TCEAL3 TCOF1 TEX2 TFRC TGFB1I1 TGOLN2 THOC5 THRAP3 THUMPD1 TICRR TIMELESS TJP1 TJP2 TLE3 TLE5 TMEM184B TMEM214 TMEM51 TMPO TMX1 TNIK TNS1 TOP2A TOP2B TOR1AIP1 TP53I11 TPI1 TRA2B TRIM24 TRIM28 TRIM44 TRIM56 TRIP12 TSSC4 TUBA1C TXLNA U2SURP UBAP2L UBE2E1 UBE2E2 UBE2E3 UBE2H UBR4 UBTF UFL1 UHRF2 UNC13B USO1 USP15 USP20 USP36 USP39 UTP18 UTP20 UTP3 VASH1 VDAC1 VDAC2 VIM VPS4A VPS4B VPS50 VRK3 WAC WAPL WBP4 WDR43 WDR55 WDR75 WEE1 WNK1 WRAP53 WRNIP1 WTAP XPC XRCC1 XRN2 YAP1 YBX1 YTHDC1 ZBTB7A ZC3H13 ZC3H18 ZC3H4 ZC3HC1 ZCCHC2 ZCCHC8 ZEB1 ZFAND3 ZFR ZFYVE19 ZKSCAN8 ZMYM4 ZMYND8 ZNF185 ZNF318 ZNF592 ZNF638 ZNF655 ZNF800 ZNF830 ZRANB2 ZSWIM8
Column: Table_3.XLSX-DOWN-GENE
Caption: upregulated phosphosites (based on adj p value <0.05 and LOGFC >0.25) (Figure 3E and **Supplementary Table 3**)  Click here for additional data file

Genes (695): AAK1 ABCC4 ABI1 ABI2 ACIN1 ACLY ADAM9 ADAR ADD1 ADRB2 ADSL AFDN AFF4 AGGF1 AHCTF1 AHNAK AJUBA AKAP17A AKT1S1 ALKBH5 ALYREF ANK2 ANKRD11 ANKRD54 ARFGAP1 ARHGAP23 ARHGEF10 ARID1A ARID4B ASPH ASXL2 ATAD1 ATAD2 ATAD5 ATF7IP ATG9A ATM ATP2B1 ATXN2L BABAM1 BAG3 BAIAP2 BARD1 BAZ1A BAZ2A BCAR1 BCLAF1 BCLAF3 BLOC1S3 BLTP3A BMP2K BOD1L1 BOP1 BRAF BRD1 BRD2 BRD8 BRIP1 BUD13 BZW1 C19orf33 C19orf47 C1orf226 C2CD3 C2CD5 C9orf78 CACTIN CAMKK1 CAMSAP2 CANX CAP2 CARMIL1 CASP7 CAVIN2 CAVIN3 CC2D1A CCDC12 CCDC137 CCDC25 CCDC6 CCDC86 CCDC88A CD2BP2 CDC20 CDC23 CDC27 CDC6 CDCA5 CDK11B CDK12 CDK5RAP2 CDK7 CENPC CEP170 CHAF1A CHAF1B CHAMP1 CHD3 CHERP CHMP2B CHTF18 CIBAR1 CIRSR CIT CIZ1 CLASP2 CLASRP CLINT1 CLN3 CLSPN CNOT12 COMMD3-BMI1 COTL1 CRTC2 CSNK2B CSRP1 CTDSPL2 CTNND1 CTTNBP2NL CUL4B DBF4 DBN1 DBNL DCP1A DDA1 DDX10 DDX20 DDX21 DDX3X DDX41 DDX46 DDX47 DDX5 DDX54 DEF6 DEK DFFA DGCR8 DHX34 DHX57 DIAPH3 DLG1 DNAJB6 DNAJC1 DNAJC17 DNM1 DNM1L DNMT1 DNTTIP2 DOCK5 DOCK7 DPF2 DPM1 DPYSL2 DSN1 DST DTD1 DTL DUT DYNC1LI1 DYNC1LI2 E2F6 EDC4 EEF1D EFHD2 EHMT2 EIF1AD EIF2B4 EIF3F EIF3J EIF4B EIF4E EIF4EBP1 EIF4G1 EIF4G3 ELAC2 ELL EMD EML1 EML4 ENSA EP400 EPB41L3 EPS15L1 EPS8L2 ERC1 ERCC6L ERRFI1 ESAM ESYT2 ETV6 EXOC1 F2R FAM110A FAM53C FCHO2 FEN1 FKBP3 FKBP4 FLNA FN1 FOSL1 FOXK1 FOXK2 FRMD6 FRYL FTH1 FXR2 FYTTD1 FZR1 G3BP1 GAS2L1 GATAD2A GCFC2 GEMIN2 GIGYF2 GIT2 GORASP2 GPATCH2 GPATCH8 GPN1 GPS1 GTF2F1 GTF3C2 GTSE1 H1-10 H1-2 H1-4 H3C15 HABP4 HAUS7 HCFC1 HECTD1 HIVEP1 HNRNPA0 HNRNPA1 HNRNPA2B1 HNRNPAB HNRNPC HNRNPH1 HNRNPK HNRNPU HRH1 HSPD1 IBTK ICE1 IFI16 IGF2R INCENP IQSEC1 IRF2BP1 IRF2BPL IRS1 IRS2 ITPR3 IWS1 JMJD1C JPH1 JUN KAT7 KATNB1 KCTD1 KDM3A KHSRP KIDINS220 KIF13B KIF18B KIF23 KIF24 KIF2A KLC1 KLC2 KLF16 KMT2A KNOP1 KPNA2 KPNA6 LAMTOR1 LARP1 LARP4B LBR LEMD2 LEMD3 LEO1 LIG3 LIMA1 LIMK2 LMNA LMNB1 LMNB2 LMO7 LPGAT1 LRBA LRCH3 LSM14A LUC7L2 MACIR MADD MAP1B MAP1S MAP2K2 MAP3K20 MAP4 MAP7D1 MAPK1 MAPK14 MAPKAP1 MARCKS MARK2 MARK3 MAX MBD1 MBD2 MCM4 MCRS1 MDC1 MEPCE MFAP1 MGA MICAL1 MIDEAS MIEF1 MIS18BP1 MKI67 MKRN2 MMACHC MORC2 MPHOSPH8 MPRIP MRE11 MRPS16 MSH6 MTA2 MTCL1 MTCL2 MVB12A MYBBP1A MYC MYH10 MYO1E MYO9B MYOF NANS NAP1L4 NASP NCAPD2 NCAPD3 NCAPG NCAPH NCAPH2 NCBP1 NCKAP5 NCOR1 NCOR2 NEDD4 NEDD4L NFATC2 NFATC2IP NFIB NHERF2 NIBAN2 NIFK NKAPD1 NKTR NMD3 NOC2L NOL8 NOLC1 NONO NOP2 NOP56 NOSIP NPM1 NSD1 NSD2 NSD3 NSRP1 NUCKS1 NUCLEOLIN NUFIP2 NUMA1 NUP133 NUP153 NUP214 NUP98 OBI1 OFD1 ORC2 OSBPL10 OSTF1 OSTM1 PA2G4 PABIR1 PABIR2 PAK2 PAK4 PALM2AKAP2 PBRM1 PCBP1 PCF11 PCM1 PCYT1A PDAP1 PDCD4 PDLIM2 PDS5A PDS5B PGM3 PHACTR4 PHF2 PHIP PHLDB1 PHRF1 PI4K2A PIMREG PKD2 PKMYT1 PKN2 PKP4 PLEC PLEKHA1 PLEKHA5 PLEKHG3 PLK4 PML PNISR PNN POLR1D POLR1G POP5 PPA2 PPHLN1 PPIG PPIP5K2 PPP1R13L PPP1R18 PPP1R35 PPRC1 PRCC PRKAA1 PRKD3 PROSER2 PRP4K PRPF38A PRPF38B PRPF40A PRRC2A PRRC2C PSMD3 PTDSS1 PTOV1 PTPN14 PTS PURB PWP1 PXN R3HDM2 RAB11FIP5 RAB12 RACGAP1 RAD18 RAD54B RAF1 RAI1 RALY RANBP3 RANGAP1 RAPGEF6 RAPH1 RAVER1 RBBP6 RBM14 RBM15 RBM17 RBM22 RBM25 RBM8A RBMS1 RBMX REEP3 REEP4 REPS1 RETREG3 REV1 REXO4 RFC1 RHBDF2 RIF1 RIMS2 RIPOR1 RLIG1 RNPS1 RPAP1 RPGR RPL31 RPP25 RPS29 RPS3A RPS6 RPS6KA3 RRBP1 RRP12 RRP1B RRP7A RSF1 RSL1D1 RSRC2 RTN3 RTN4 RUNX1 S100A11 SAFB SAFB2 SAP130 SCAF1 SCAF11 SCARF1 SCML2 SCRIB SEC31A SEC61B SEPTIN9 SETD1A SGTA SH2D5 SIMC1 SIN3A SIPA1L3 SIRAL2 SLBP SLC23A2 SLC4A2 SLC4A7 SLC7A6OS SLTM SLX4 SMARCC1 SMC1A SMC5 SMCHD1 SMN2 SMTN SNIP1 SNTB2 SNUPN SNW1 SNX17 SON SPAG9 SPATA31E1 SPDL1 SPEN SPRY4 SRC SRF SRP72 SRRM1 SRRM2 SRRT SRSF1 SRSF10 SRSF7 SRSF8 SSB SSRP1 STAT3 STIM2 STK10 STK11IP STK24 STMN1 STRN4 STUB1 SUPT16H SUPT5H SYDE1 SYMPK SYNM SZRD1 TAB2 TACC2 TACC3 TAOK1 TASOR TBC1D10A TBC1D10B TBC1D2 TBC1D23 TBC1D4 TBC1D9B TCOF1 TDRD3 TEX2 THOC2 THRAP3 THYN1 TJAP1 TJP2 TK1 TLE3 TLK1 TMCC1 TMEM185B TMEM44 TMF1 TMPO TMX2 TNFAIP3 TNNT2 TNS3 TOM1L1 TOMM34 TOMM70 TOP1 TOP2A TOP2B TOP3A TOPORS TOR1AIP1 TOR4A TP53 TP53BP1 TPD52 TPD52L2 TPR TPRN TPX2 TRA2A TRA2B TRAF2 TRIM28 TRIP10 TRIP12 TSSC4 TTYH3 TUBB6 TUSC1 TVP23C TWF1 TXNDC9 U2AF2 UBAP2L UFL1 UHRF1 USP10 USP24 USP32 USP36 VCP VIL1 VIM VIPAS39 VIRMA VPS51 WAC WDR20 WDR43 WDR62 WDR74 WHAMM WIPF2 WWC2 XPC XRCC1 XRN2 YAP1 YBX1 YBX3 YEATS2 YPEL5 YTHDC1 ZC3H13 ZC3H18 ZC3H4 ZC3H8 ZC3HAV1 ZC3HC1 ZCCHC8 ZCRB1 ZDHHC5 ZEB1 ZFAND3 ZFC3H1 ZFHX3 ZFP36L1 ZMYM4 ZMYND11 ZNF175 ZNF185 ZNF215 ZNF280D ZNF592 ZNF638 ZNF687 ZYX
Column: Table_3.XLSX-UP-GENE
Caption: upregulated phosphosites (based on adj p value <0.05 and LOGFC >0.25) (Figure 3E and **Supplementary Table 3**)  Click here for additional data file

Genes (1992): AAK1 AAMP AARS2 AATF ABCB10 ABCF3 ABCG2 ABHD11 ABHD6 ABI2 ABL1 ABL2 ABT1 ACAA1 ACAD8 ACADSB ACAT2 ACBD3 ACBD6 ACD ACIN1 ACOX3 ACP1 ACSF2 ACSS1 ACTG1 ACTR3B ACTR5 ACVR1 ADAR ADAT1 ADAT3 ADH5 ADM ADNP ADPGK ADSL AFG3L2 AGL AGMAT AHCTF1 AHNAK2 AIF1L AIMP2 AIRIM AJUBA AK1 AK2 AK6 AKAP11 AKAP13 AKAP8 AKAP8L AKR7A2 AKT1S1 ALDH16A1 ALDH18A1 ALG1 ALKBH1 ALKBH3 ALKBH5 ALKBH6 AMIGO2 AMPD2 ANAPC1 ANAPC10 ANKLE2 ANKRD11 ANKRD13A ANKRD17 ANKRD26 ANKRD40 ANKRD50 ANKRD52 ANO2 AP3M2 AP5Z1 APAF1 APBA3 APBB2 APC APOBEC3B APPL1 APTX AQR AREG ARFGAP3 ARHGAP11A ARHGAP31 ARHGEF18 ARHGEF28 ARHGEF7 ARID1B ARL15 ARL6IP4 ARLN ARMC8 ARMCX1 ARNT ARPC5L ARPP19 ASB7 ASL ASNS ASPSCR1 ASS1 ASXL2 ATAD2 ATAD3A ATF6B ATF7 ATG14 ATG2A ATG3 ATG5 ATG7 ATG9A ATL2 ATN1 ATP13A3 ATP2A2 ATP5F1B ATP5F1D ATP5MC1 ATP5ME ATP6AP1 ATP6V1E1 ATP6V1G1 ATP8B1 ATXN3 ATXN7L3B AURKA AURKB B4GAT1 BAD BAG1 BAG2 BAK1 BANP BAX BAZ1B BBLN BBX BCAR3 BCAT1 BCKDK BCL10 BCL2L1 BCL2L2 BCORL1 BCR BICRA BIRC5 BLM BLOC1S1 BLOC1S2 BLOC1S5 BLVRB BMAL1 BMS1 BNIP1 BOP1 BORCS6 BPGM BPNT2 BPTF BRAT1 BRD7 BRPF3 BTF3 BYSL C11orf68 C11orf98 C12orf75 C18orf21 C19orf47 C19orf53 C1QBP C1orf198 C1orf21 C20orf96 C2CD2 C2CD3 C2CD5 C5orf22 C6orf120 C6orf136 C8orf33 C8orf82 C9orf85 CACTIN CACUL1 CADM4 CAMKK2 CAPN15 CAPN5 CAPZA1 CARD19 CARM1 CARS1 CASP9 CASZ1 CAVIN1 CBFB CBX1 CBX2 CBX3 CBX5 CBX6 CC2D1A CCDC117 CCDC137 CCDC154 CCDC186 CCDC22 CCDC30 CCDC32 CCDC71 CCDC71L CCDC85C CCDC86 CCDC91 CCDC93 CCN2 CCNB1 CCNL1 CCNT1 CCP110 CCS CCT2 CCT3 CCT4 CCT6A CD151 CD180 CD2BP2 CD40 CD59 CDC20 CDC25C CDC37L1 CDC42 CDC42EP1 CDC42EP2 CDC42EP3 CDC42SE2 CDC45 CDC7 CDC73 CDCA2 CDCA3 CDCA4 CDCA7 CDCA7L CDIP1 CDK12 CDKAL1 CDR2 CDV3 CDYL CEBPD CELF2 CENPC CENPF CENPI CENPN CENPU CEP350 CETN2 CETN3 CFAP36 CFAP97 CFDP1 CGGBP1 CHCHD1 CHCHD10 CHCHD3 CHCHD4 CHD1 CHD2 CHID1 CHKB CHM CHML CHMP1A CHMP1B CHMP2B CHMP5 CHST14 CHTF18 CHTF8 CHTOP CIAO2B CIRBP CISD3 CKAP2 CKAP2L CLASP2 CLCA1 CLEC2B CLIC1 CLIC4 CLIP4 CLK2 CLMN CLN6 CLPB CLPP CLUH CMC1 CMPK1 CMTM3 CNBP CNIH4 CNKSR3 CNOT11 CNTROB COBLL1 COG6 COG8 COL4A5 COLGALT1 COMMD2 COMMD4 COMMD6 COPRS COPS3 COQ3 COQ7 COQ8A COX11 COX19 COX5A COX6B1 CPNE8 CPSF2 CPSF4 CPTP CRIM1 CRIPT CRTC1 CRTC2 CRYBG3 CRYZ CSNK1D CSTF2 CSTF2T CSTF3 CTDP1 CTR9 CTSZ CTTNBP2NL CTU2 CUEDC2 CUL7 CUTA CUTC CWC27 CXXC1 CYCS CYLD CYP51A1 CYREN CYRIB DAB2 DAZAP1 DAZAP2 DBR1 DCAF11 DCAF13 DCAF15 DCAF16 DCAF7 DCLRE1C DCP1A DCP2 DCTN2 DCTN4 DCTN6 DCTPP1 DCXR DDA1 DDAH2 DDHD1 DDHD2 DDI2 DDX19A DDX20 DDX27 DDX31 DDX39A DDX39B DDX3X DDX41 DDX42 DDX46 DDX5 DDX51 DDX52 DDX54 DECR1 DEF6 DEGS1 DENND4C DENR DERL2 DGCR8 DHODH DHRS4 DHRSX DHX15 DHX16 DHX33 DHX34 DHX38 DHX40 DHX57 DHX8 DIMT1 DIPK2A DKC1 DKK1 DLG5 DLGAP5 DLST DMXL2 DNA2 DNAAF2 DNAJA1 DNAJA2 DNAJB14 DNAJC1 DNAJC15 DNLZ DNMT1 DNTTIP1 DNTTIP2 DOHH DPY19L3 DRC4 DROSHA DSG2 DST DTL DTNA DTWD2 DUS3L DUSP11 DUSP12 DUSP14 DUT DYM DYNC1LI2 E2F6 E2F8 E4F1 EAF1 EAPP EBAG9 EBNA1BP2 ECD ECHS1 ECM1 ECSIT EDC4 EEF1A2 EEF1D EEF1E1 EEF1G EEIG2 EGLN1 EHBP1 EHHADH EHMT1 EID2 EIF1 EIF2B5 EIF3C EIF3D EIF3E EIF3H EIF3I EIF4EBP1 EIF4ENIF1 EIF4G1 EIF6 ELF2 ELFN1 ELMOD2 ELOF1 ELP3 EMC2 EMC4 EMC6 EMC8 EMD EMG1 EMSY ENC1 ENDOG ENOPH1 ENOSF1 ENSA ENTPD5 ENY2 EP300 EP400 EPB41L2 EPB41L3 EPB41L5 EPC2 EPDR1 EPN2 EPS15 EPS8L2 ERAL1 ERBIN ERCC1 ERCC5 ERCC6 ERCC6L ERMP1 ESD ESF1 ESPL1 ESS2 ETFA ETFDH ETNK2 EVPL EWSR1 EXO1 EXOG EXOSC10 EXOSC2 EXOSC3 EXOSC4 EXOSC5 EXOSC6 EXOSC8 EXOSC9 EZH2 FABP4 FAM120B FAM177A1 FAM193B FAM204A FAM20B FAM219B FAM234B FAM241B FAM32A FAM50A FAM76A FAM8A1 FASTKD5 FAT4 FAU FBH1 FBL FBRS FBRSL1 FBXL12 FBXL17 FBXO11 FBXO5 FCHSD1 FCHSD2 FDX2 FDXR FECH FH FHL1 FHOD1 FIP1L1 FKBP10 FKBP1A FKBP4 FKBP8 FLII FLOT1 FLVCR1 FN3KRP FNBP1L FOLR2 FOSL2 FOXK2 FOXRED1 FPGS FRMD4A FRMD5 FRMD8 FRS2 FUBP1 FUBP3 FYTTD1 G0S2 G3BP1 G3BP2 GAK GALK1 GALNT10 GAMT GAS2L1 GAS2L3 GATAD2A GATAD2B GATB GATD1 GCFC2 GCSH GEMIN2 GEMIN7 GFM1 GFUS GGA3 GGNBP2 GID8 GINS2 GINS3 GLE1 GLMP GLRX GLS GM2A GMEB2 GMPS GNAI1 GNB1L GNB2 GNL1 GNL2 GNL3 GNL3L GNPNAT1 GNS GOLGA1 GOLGA5 GOLM2 GPATCH1 GPATCH2L GPATCH4 GPC1 GPC4 GPD2 GPR180 GPRASP2 GPRIN1 GPSM3 GPT2 GRN GRSF1 GRWD1 GSDMD GSPT2 GSS GTF2A1 GTF2F1 GTF2F2 GTF2H1 GTF2H3 GTF3C1 GTF3C5 GTF3C6 GTPBP4 GTSE1 GULP1 GYG1 H1-10 H1-2 H1-4 H2BC11 H2BC15 H2BC17 H2BC21 H2BC26 H2BC5 H3-7 H3C1 HADHB HARS2 HAT1 HAUS1 HAUS2 HAUS5 HCCS HCFC2 HDDC3 HDGFL2 HEATR5A HERC2 HERC5 HIF1A HIGD1A HINT1 HINT2 HINT3 HJURP HLCS HLTF HMG20A HMGCL HMGCR HMMR HMOX1 HNRNPDL HNRNPF HNRNPH3 HNRNPL HNRNPM HOXC5 HP1BP3 HPS6 HRAS HSP90AA1 HSP90AB1 HSPA13 HSPA14 HSPA1B HSPA2 HSPA4L HSPA6 HSPA8 HSPA9 HSPB1 HSPB8 HSPD1 HSPE1 HSPH1 HUS1 HYAL2 HYCC1 IDH3A IDH3B IDI1 IFFO2 IFT27 IGF1R IGHMBP2 IKBKG IL13RA2 ILRUN IMPACT INA INO80 INO80C INTS14 INTS3 INTS4 IPO4 IQSEC1 IRGQ IRS1 IRS2 ISOC2 ISY1 JADE1 JADE2 JPT1 JRK JUP KANK2 KANSL3 KAT7 KATNAL1 KATNB1 KCMF1 KCNAB2 KCTD5 KDM1B KDM2B KDM3B KDM5A KGD4 KHDRBS1 KHSRP KIAA0586 KIAA1217 KIDINS220 KIF18A KIF1B KIF20A KIF20B KIF21A KIF22 KIF2A KIF2C KIF7 KIFAP3 KIFC1 KIFC3 KLC1 KLHL25 KMT2A KMT2B KNL1 KNOP1 KPNA2 KPNA3 KPNA4 KRAS KRR1 KSR1 L1CAM L3HYPDH L3MBTL2 LAMB3 LAPTM5 LARP4 LCMT1 LCORL LDHB LEMD2 LEMD3 LEO1 LIMD1 LIMS1 LIN7C LIN9 LMNB1 LPCAT4 LPIN2 LRCH4 LRIF1 LRR1 LRRC14 LRRC41 LRRC47 LRRC59 LRRC8D LRRC8E LRRFIP2 LRSAM1 LRWD1 LSM12 LSM14B LSM3 LSM5 LXN LY6K LYRM7 MACO1 MACROH2A1 MAD2L1BP MAEA MAFG MAGEE1 MAK16 MAN1A1 MAN1A2 MAN2C1 MANEA MAOA MAP2K3 MAP3K20 MAP3K4 MAPK1IP1L MARS2 MAT2A MAVS MAZ MBD2 MBD3 MBTPS2 MCAT MCL1 MCM4 MCM5 MCM7 MCMBP MCRIP2 MDC1 MDH2 MEA1 MEAF6 MEAK7 MECOM MED1 MED12 MED13 MED16 MED18 MED19 MED22 MED27 MED8 MED9 MEF2D MELK MEN1 MEPCE MET METTL1 METTL14 METTL16 METTL26 MFAP3 MFF MGA MICAL1 MICOS13 MIF MIPEP MIS18BP1 MISP MKRN2 MLF2 MLH1 MLLT10 MLLT11 MMGT1 MNAT1 MOGS MON1B MORC3 MORF4L1 MORF4L2 MOSPD1 MPDU1 MPHOSPH10 MPHOSPH6 MPLKIP MPP2 MPP3 MPP4 MRFAP1 MRM3 MRPL14 MRPL15 MRPL17 MRPL18 MRPL2 MRPL20 MRPL24 MRPL33 MRPL35 MRPL40 MRPL45 MRPL46 MRPL47 MRPL51 MRPL52 MRPL54 MRPL58 MRPS11 MRPS14 MRPS18A MRPS18C MRPS21 MRPS22 MRPS34 MRPS5 MRTO4 MSL1 MT1E MT2A MTA3 MTBP MTCL1 MTCL2 MTFR1 MTFR1L MTG1 MTG2 MTHFD1 MTHFD2 MTHFS MTHFSD MTMR12 MTMR2 MTMR4 MTO1 MTOR MTPAP MTRF1L MTSS2 MTX2 MVD MYADM MYC MYCBP2 MYD88 MYG1 MYH11 MYL6 MYLK MYO10 MYO1G MYO5C MZT2B N4BP1 NAA15 NACC1 NAGK NANS NAP1L1 NAPRT NAV2 NAXE NBN NCAPD3 NCAPG NCAPH NCAPH2 NCBP3 NCDN NCK2 NCLN NCOA6 NCOR1 NCOR2 NDC1 NDUFA13 NDUFAF5 NDUFAF8 NDUFB11 NDUFB6 NDUFS8 NECTIN2 NEIL3 NEK4 NEU1 NFIL3 NFKBIE NFKBIL1 NFRKB NFS1 NHSL3 NIP7 NISCH NKRF NKTR NMD3 NME7 NMNAT1 NOA1 NOL3 NOL6 NOL7 NOL9 NOLC1 NONO NOP10 NOP14 NOP2 NOP53 NOP56 NOP9 NOPCHAP1 NOS1AP NOSIP NPM1 NPM3 NQO2 NR2C1 NRAS NRF1 NSD1 NSD3 NSMCE2 NSMCE3 NSUN4 NSUN5 NSUN6 NT5C3A NTAQ1 NTN1 NTPCR NUBP2 NUDCD2 NUDT19 NUDT2 NUDT21 NUFIP1 NUP153 NUP155 NUP35 NUP58 NUP62 NUP88 NUP98 NUS1 NUSAP1 NUTF2 OARD1 ODF2 OGFOD1 OGFR OGT ORC1 OS9 OSBPL11 OSBPL5 OSBPL8 OSGEP OTUD4 OTUD6B OTULIN P3H2 PA2G4 PABPC4 PABPC4L PABPN1 PAICS PAK1IP1 PAK2 PAK4 PALLD PALM2AKAP2 PANK2 PAPOLG PAPSS2 PARG PARN PARP10 PAWR PBK PBX3 PCBP1 PCF11 PCK2 PCM1 PCNA PCNP PCTP PDCD11 PDCD2 PDCD2L PDF PDHA1 PDHB PDLIM2 PDP1 PDXDC1 PELO PELP1 PES1 PET117 PEX12 PEX5 PFAS PFDN1 PFDN2 PFDN4 PFDN6 PFN2 PGLS PGM3 PGP PHAX PHB1 PHB2 PHC3 PHF19 PHF2 PHF20L1 PHF23 PHF3 PHF8 PHGDH PHLDA1 PHPT1 PHRF1 PI4KB PIAS1 PIAS4 PIBF1 PIGA PIK3CG PIK3R1 PIMREG PIN1 PIN4 PINX1 PIP4K2A PIP5K1A PISD PITHD1 PITRM1 PKD2 PKMYT1 PKN2 PKNOX1 PKP2 PKP3 PKP4 PLCB2 PLCD3 PLD6 PLEKHA5 PLK1 PLOD3 PLXNA2 PLXND1 PM20D2 PML PMPCA PNN PNPLA6 PNPO POC1A POC1B-GALNT4 POGK POLB POLD1 POLDIP3 POLE POLE3 POLM POLR1A POLR1B POLR1C POLR1E POLR2E POLR2F POLR2K POLR3A POLR3F POM121 POM121C POMGNT1 POP4 POP5 POP7 PPA2 PPAN PPFIA1 PPHLN1 PPIA PPIE PPIF PPIL1 PPM1G PPP1CA PPP1CC PPP1R10 PPP1R18 PPP1R8 PPP2R2D PPP2R3C PPP2R5A PPP3CB PPP4C PPP5C PPRC1 PPT1 PPT2 PRCC PREB PRELID1 PRELID3B PRKAA1 PRKAA2 PRKACG PRKAR1B PRKRA PRMT2IP PRMT7 PROSER2 PRPF18 PRPF31 PRPF6 PRPS2 PRR12 PRR3 PRRC2A PRTFDC1 PSD3 PSMA1 PSMA5 PSMA6 PSMB6 PSMC2 PSMC3IP PSMC5 PSMC6 PSMD9 PSME3IP1 PSMG1 PSMG2 PSPC1 PSRC1 PTBP1 PTBP3 PTCD2 PTDSS1 PTDSS2 PTMS PTOV1 PTPMT1 PTPN2 PTPRA PTPRK PTPRM PTPRQ PTPRS PTTG1IP PTX3 PUF60 PUM1 PUS7L PVR PWWP2A PXK PYCR1 PYCR2 PYM1 PYURF QRICH1 QSER1 QSOX1 QSOX2 R3HCC1 R3HDM4 RAB11B RAB11FIP5 RAB30 RAB5C RAB8B RAB9A RABAC1 RABEPK RABGAP1L RABIF RABL3 RAC1 RAC2 RAC3 RACGAP1 RAD21 RAE1 RAF1 RAI1 RAMAC RANBP1 RANGAP1 RANGRF RASSF2 RASSF7 RAVER1 RBBP7 RBFOX2 RBM10 RBM15B RBM17 RBM19 RBM22 RBM27 RBM3 RBM4 RBM42 RBM45 RBM7 RBM8A RBMS1 RBMS2 RBPJ RCC1 RCC1L RCE1 RCHY1 RELA RELCH RELL1 REPIN1 RER1 REXO1 REXO4 RFC1 RFC2 RFC3 RFC4 RFX1 RGMB RGS10 RHOT2 RICTOR RIDA RIF1 RIN1 RING1 RIOX1 RIPOR1 RLIM RMI2 RMP64 RNASEH2A RNASEH2C RNF114 RNF123 RNF13 RNF166 RNF167 RNF2 RNF40 RNF5 RNPC3 RNPS1 ROBO1 RP9 RPE RPF2 RPL10 RPL10A RPL11 RPL12 RPL14 RPL15 RPL17 RPL18 RPL18A RPL19 RPL21 RPL22 RPL23 RPL23A RPL24 RPL26 RPL27A RPL28 RPL29 RPL3 RPL31 RPL32 RPL34 RPL35 RPL36 RPL36A RPL36AL RPL37 RPL37A RPL39 RPL3L RPL4 RPL5 RPL6 RPL7 RPL7L1 RPL8 RPL9 RPLP1 RPP14 RPP25L RPP38 RPS11 RPS13 RPS14 RPS17 RPS18 RPS19 RPS19BP1 RPS2 RPS20 RPS21 RPS23 RPS28 RPS29 RPS6 RPS6KA4 RPS7 RPS8 RPUSD3 RRP1 RRP12 RRP1B RRP36 RRP8 RRS1 RSBN1L RSL24D1 RTCB RTN3 RUNX1 RUVBL2 RYBP S100A4 SAE1 SAFB SAFB2 SAMD1 SAMD9 SAMHD1 SAP130 SAP30BP SARS2 SART1 SASS6 SCAF1 SCAP SCD SCFD1 SCFD2 SCLY SCML2 SCO1 SCRIB SCRN3 SDSL SEC24A SEC61B SEC61G SEC62 SECISBP2L SELENOS SEMA4C SEMA7A SENP1 SEPHS1 SEPHS2 SEPTIN6 SEPTIN9 SERF2 SETD1A SETD2 SETDB1 SF1 SF3A1 SF3A2 SF3A3 SF3B1 SF3B2 SF3B5 SFMBT1 SFPQ SFSWAP SFXN1 SFXN2 SFXN3 SFXN4 SGPP1 SGSH SH2D5 SH3BGRL3 SH3BP5L SH3GLB1 SHARPIN SHKBP1 SHMT2 SHTN1 SIK3 SIL1 SIPA1 SIPA1L3 SIX4 SKP2 SLAIN2 SLC25A19 SLC25A22 SLC25A37 SLC25A46 SLC25A6 SLC26A2 SLC30A9 SLC33A1 SLC35E1 SLC35E2B SLC35F6 SLC38A1 SLC38A9 SLC39A10 SLC39A8 SLC5A6 SLC7A2 SLC7A6OS SLC9A6 SLTM SLU7 SLX9 SMAP2 SMARCA2 SMARCAL1 SMARCC2 SMARCD2 SMC5 SMG1 SMG5 SMG6 SMG9 SMIM29 SMN1 SMTN SMYD4 SNAP29 SNAPIN SNF8 SNIP1 SNRNP27 SNRNP40 SNRNP48 SNRNP70 SNRPA1 SNRPD3 SNRPE SNRPG SNU13 SNW1 SNX1 SNX12 SNX16 SNX18 SNX3 SNX33 SON SORBS3 SORD SP110 SP4 SPA17 SPAG1 SPAG5 SPANXB1 SPANXC SPATA2 SPATS2 SPATS2L SPDL1 SPG11 SPG21 SPICE1 SPINT2 SPOUT1 SPPL2A SPRED1 SPRY4 SRA1 SRCAP SRFBP1 SRGAP1 SRGN SRP14 SRP19 SRPK2 SRPRB SRRM2 SRSF10 SRSF3 SRSF4 SRSF5 SRSF6 SRSF7 SRXN1 SS18L1 SSBP1 SSH1 SSNA1 SSR3 ST13 ST7 STAT5B STAU1 STIM2 STK11IP STOM STRIP1 STRIP2 STRN3 STRN4 STX12 STX16 STX4 STX7 STXBP2 STXBP5 STXBP6 SUCLG1 SUDS3 SUGP2 SUGT1 SUN1 SUPT4H1 SURF2 SURF6 SUV39H1 SUV39H2 SUZ12 SVIL SVIP SYNE1 SYNGR2 SYNJ1 SYVN1 SZRD1 TAB1 TACC3 TACO1 TADA3 TAF13 TAF1B TAF1C TAF5 TAF7 TAGLN2 TAOK2 TAP1 TARDBP TATDN2 TBC1D2 TBC1D23 TBC1D4 TBC1D5 TBCC TBL3 TCEANC2 TCF12 TCF19 TCF25 TCHP TCOF1 TCTN3 TDG TDP2 TDRKH TEAD3 TECPR2 TEDC1 TENM3 TERF1 TERF2IP TEX10 TEX2 TEX30 TFAP4 TFCP2 TFE3 TFIP11 TGFB1I1 TGFBR3 TGS1 THAP10 THBD THG1L THNSL1 THOC3 THUMPD1 THUMPD3 TICRR TIE1 TIMM10B TIMM17A TIMM8A TINF2 TK1 TKFC TKT TLK1 TMA16 TMCO1 TMEM126A TMEM126B TMEM127 TMEM160 TMEM192 TMEM200B TMEM205 TMEM209 TMEM214 TMEM237 TMEM258 TMEM50A TMEM9 TMPPE TMUB2 TMX3 TNFRSF12A TNRC6A TNRC6C TNS1 TNS2 TNS3 TOLLIP TOM1L2 TOMM34 TOMM6 TOMM70 TONSL TOP1MT TOP3A TOPBP1 TOPORS TOR1A TOR1AIP1 TOR4A TPD52 TPM4 TPRKB TPST2 TPX2 TRAF2 TRAPPC11 TREX1 TRIAP1 TRIM25 TRIM26 TRIM28 TRIM41 TRIP12 TRIP4 TRIP6 TRIR TRMT1 TRMT2A TRMT61A TRPV1 TRRAP TRUB1 TSC1 TSC2 TSC22D2 TSEN2 TSLIG2 TSLIG3A TSLIG3B TSPYL4 TSR1 TSR2 TTC14 TTC31 TTC33 TTC4 TTC5 TTLL12 TUBA1A TUBA1B TUBA4A TUBB TUBB6 TUBG1 TUSC2 TUT1 TUT7 TWSG1 TXNDC12 TXNDC5 TXNDC9 TXNRD1 TYMS TYSND1 U2AF1 U2AF2 UBA52 UBAC1 UBALD1 UBAP2 UBE2E3 UBE2G2 UBE2V1 UBE2V2 UBE2Z UBE4B UBL7 UBQLN1 UBQLN2 UBR5 UBR7 UFD1 UHRF1 UIMC1 UNC119 UNC119B UNC13D UNK UPF2 UPF3A UQCC6 UQCR10 UQCRB UQCRC1 UQCRC2 UQCRFS1 URB1 UROD USF3 USP10 USP16 USP19 USP25 USP28 USP32 USP36 USP4 UTP18 UTP23 UTP3 UVRAG VAMP2 VANGL1 VAT1 VAV2 VBP1 VCF1 VCP VIPAS39 VPS16 VPS37C VPS53 VRK2 WAPL WASF2 WASHC3 WASHC4 WASHC5 WBP11 WDFY2 WDHD1 WDR33 WDR46 WDR59 WDR62 WDR70 WDR73 WDR74 WDR76 WDR83 WDSUB1 WIPF1 WRAP53 WRNIP1 WTAP WWC1 XAB2 XIRP1 XPA XPC XRCC1 XXYLT1 XYLB YAP1 YARS2 YEATS2 YEATS4 YIPF4 YJU2 YTHDC1 YTHDC2 ZBTB11 ZBTB24 ZBTB40 ZC3H11A ZC3H14 ZC3H18 ZC3H4 ZC3H7B ZC3HAV1L ZCCHC4 ZCCHC8 ZCRB1 ZDHHC20 ZDHHC6 ZEB1 ZFAND3 ZFP91 ZFPL1 ZFR ZFTRAF1 ZGPAT ZKSCAN1 ZMAT2 ZMPSTE24 ZMYM2 ZMYND19 ZNF106 ZNF114 ZNF202 ZNF207 ZNF217 ZNF22 ZNF277 ZNF280D ZNF281 ZNF326 ZNF428 ZNF501 ZNF511 ZNF592 ZNF609 ZNF622 ZNF638 ZNF644 ZNF706 ZNF76 ZNF787 ZNF830 ZNF865 ZNFX1 ZNHIT1 ZNHIT3 ZNRD2 ZRANB2 ZSWIM6 ZWINT ZYG11B ZYX
Column: Table_2.XLSX-UP-GENE
Caption: 0.25 in both GPS2KO lines as compared to the parental cells (Figures 3A,B and **Supplementary Table 2**)  Click here for additional data file

Paper: PMC7817781 (part 3 of 3)
